Paper: PMC7847037
Source: Rummagene, which extracts columns of genes from supplementary tables. Genes are given as human symbols even where the study used another organism, and not in the table's order.

Column: 13075_2021_Article_2431.nxml--Controls
Caption: amino acid positions across different populations/ethnic groups and the data is presented in Table **3**  Independent specific amino acid residues associated with risk of developing ACPA-positive RA in different populations14,974HLA-BHLA-DPB1HLA-DRB1HLA-A675HLA-DQA1362981
Genes (5): HLA-A, HLA-DPB1, HLA-DRB1, HLA-B, HLA-DQA1

Column: 13075_2021_2431_MOESM1_ESM.docx-0-Unnamed_0; 13075_2021_2431_MOESM1_ESM.docx-1-HLA_genes; 13075_2021_2431_MOESM1_ESM.docx-2-HLA_genes
Caption: We imputed a total of 3239 markers comprising 90 classical 2-digit HLA alleles, **1**  Additional file 1: Supplementary Table 1. Overall concordance rate of HLA-A, HLA-B, HLA-C, HLA-DRB1 and HLA-DQB1 genes in the control group, stratified by ethnicity. Supplementary Table 2. Classical 2-digit HLA alleles imputation accuracy in the control group, stratified by ethnicity. Supplementary Table 3. Classical 4-digit HLA alleles imputation accuracy in the control group, stratified by ethnicity. Supplementary Table 4. Number of imputed classical HLA alleles and amino acid polymorphisms achieved published genome-wide threshold of p< 5 × 10− 08. Supplementary Table 5. Logistic regression results of the association between imputed HLA amino acids and alleles, and risk of developing ACPA-positive rheumatoid arthritis in the Malay, Chinese and Indian ethnic groups. Supplementary Table 6. Stepwise logistic regression analysis for risk of ACPA-positive RA in the Malay ethnic group. Supplementary Figure 1. Plot of stepwise logistic regression analysis to fine-map HLA variants as risk factor for ACPA-positive RA in the Chinese and Indian ethnic groups. Supplementary Figure 2. Meta-analysis of polymorphic HLA-DRB1 amino acid residues position 11 and risk of developing ACPA-positive RA in Malay, Chinese and Indian ethnic groups
Genes (5): HLA-B, HLA-DQB1, HLA-DRB1, HLA-A, HLA-C

Column: 13075_2021_2431_MOESM1_ESM.docx-3-HLA_genes
Genes (8): HLA-DQA1, HLA-DPA1, HLA-C, HLA-DQB1, HLA-DPB1, HLA-DRB1, HLA-A, HLA-B
